Paper: PMC7990765
Source: Rummagene, which extracts columns of genes from supplementary tables. Genes are given as human symbols even where the study used another organism, and not in the table's order.

Column: Table_2.XLSX-Sheet1-Unnamed_2
Caption: in line with expectations, we identified 92 (55.08%) DMGs, among which 86 were hypermethylated (**Supplementary Table 2**)  Differentially methylated genes (DMGs) and/or differentially expressed genes (DEGs) between adult Chinese alligator gonads in pathways involved in sex maintenance and gonadal function development  Click here for additional data file
Genes (91): SULT2B1, PDGFB, SOX8, SMC3, FOXL2, CYP11A1, MTNR1B, ITPR3, FSHR, GADD45G, FGFR1, MAP3K4, CDC25C, KISS1, CPEB1, CCNE1, SMC1A, ANAPC13, GDF9, MAP2K1, MAP3K1, CBLN4, AMH, DMRT1, CYP3A4, CDK2, CDC25B, PRLR, CTNNB1, CDH1, GATA4, HSD17B12, PLK1, FGFR2, EMX2, ADCY3, BTRC, SLK, CDC25A, SOX3, GATA2, CDC26, KISS1R, LHX9, CDC16, TGFBR3, STAG3, ITPR1, HSD17B10, CDC20, CDC23, YWHAE, ANAPC5, WT1, PDGFRB, BMP2, PDGFA, RBP4, VNN1, AR, PTTG1, BMP6, SGO1, HSD17B1, SMAD2, PDGFRA, ADAMTS1, FGF9, HES1, CPEB2, HHAT, ADCY7, BMPR1B, ADCY4, SOX9, WNT5A, CAMK2B, SIX4, SF1, MOS, FST, AURKA, ZFPM2, BMP4, RBX1, PGR, PTCH1, HPGDS, SOX10, FBXO43, BMP15

Column: Table_1.XLSX-Sheet1-Unnamed_2
Caption: to participate in male determination/differentiation, female determination/differentiation, oocyte meiosis, and steroid hormone biosynthesis pathways (**Supplementary Table 1**)  Expression patterns of genes involved in sex maintenance and gonadal function development  Click here for additional data file
Genes (95): MAP3K4, CDC26, HSD17B12, FGF9, FSHR, CPEB2, FGFRL1, SMAD2, BMP15, KISS1, SULT2B1, RBX1, CPEB1, FGFR2, HSD17B1, CCNB3, RBP4, STAG3, BMPR1B, PDGFB, ADCY4, AURKA, DMRT1, LHX9, ITPR3, SIX1, CDK2, PTTG1, ADCY7, VNN1, CDC25B, FBXW11, GATA4, HPGDS, FOXL2, ITPR1, SIX4, AMH, MAP3K1, FST, YWHAE, GDF9, PDGFRB, HSD17B10, ZFPM2, SOX8, CBLN4, GADD45G, TGFBR3, SIX2, ADAMTS1, SOX9, CDK1, PRLR, CCNE2, CDC25C, CYP3A4, WT1, SMC3, BMP4, FGFR1, CAMK2B, HES1, MOS, SGO1, SMC1B, ANAPC5, SMC1A, PDGFA, KISS1R, SOX3, CDC23, PGR, CDC25A, CDC20, ADCY3, GATA2, PTCH1, SOX10, BMP2, CDC16, BMP6, MTNR1B, MAP2K1, WNT5A, AR, HHAT, ANAPC13, SLK, PLK1, EMX2, CDH1, PDGFRA, CTNNB1, CYP11A1
